Source: Rummagene, which extracts columns of genes from supplementary tables. Genes are given as human symbols even where the study used another organism, and not in the table's order.

Genes (6): C9, SUPT20H, POLR3H, C7, PLAC8, C12orf57
Column: lg2c00060_si_001.pdf-12-C7
Caption: lg2c00060_si_001.pdf

Genes (5): C5, C3, PSMD1, C2, C4A
Column: lg2c00060_si_001.pdf-18-Atom
Caption: lg2c00060_si_001.pdf

Genes (7): C3, C5, C4A, C2, C6, C9, C7
Column: lg2c00060_si_001.pdf-20-C
Caption: lg2c00060_si_001.pdf

Genes (9): C9, C5, C2, C4A, C6, C7, C3, C12orf57, SUPT20H
Column: lg2c00060_si_001.pdf-20-D
Caption: lg2c00060_si_001.pdf

Paper: PMC10273414
